Paper: PMC9258187
Gene lists read by software from the paper's tables and supplementary files (Rummagene). Names were converted to human gene symbols, whatever the organism studied; row order is not kept.

Column: 12967_2022_Article_3503.nxml--Genemarkers
Caption: (p < 0.05, Table 3). Moreover, CD3E and CD2 of T cells, TBX21 and STAT**4**  Correlation analysis between eIF6 and relate genes and markers of adaptive immunity cells in ESCApCD8ACD8BCD3DCD3ECD2CD19CD20 (MS4A1)CD138 (SDC1)CD23 (FCER2)T-bet (TBX21)STAT4STAT1IFN-γ (IFNG)TNF-α (TNF)GATA3STAT6STAT5AIL13BCL6IL21CD278 (ICOS)CXCL13STAT3IL17AFOXP3CCR8STAT5BTGFβ (TGFB1)CD25 (IL2RA)PD-1 (PDCD1)− 0.205LAG3TIM-3 (HAVCR2)GZMB
Genes (22): FOXP3, CD3E, STAT6, IL13, CD2, LAG3, GATA3, STAT1, IL17A, STAT3, BCL6, STAT5B, CD3D, CCR8, STAT4, CD19, GZMB, STAT5A, CD8B, CXCL13, CD8A, IL21
